Paper: PMC5870101
Source: Rummagene, which extracts columns of genes from supplementary tables. Genes are given as human symbols even where the study used another organism, and not in the table's order.

Column: 12885_2018_Article_4234.nxml--Unnamed_0
Caption: In the first phase of the study, with **3**  CTL Positive ResponseN = 3 (%)WeekFOXM1DEPDC1KIF20AURLC10VEGFR1Any of abovep value (vs. 2w)
Genes (5): DEPDC1, FLT1, FOXM1, KIF20A, LY6K
